Source: Rummagene, which extracts columns of genes from supplementary tables. Genes are given as human symbols even where the study used another organism, and not in the table's order.

Genes (23): CYTL1, CCL20, CXCL16, CMTM8, TAFA5, TAFA2, TAFA4, CCL1, CMTM5, CXCL8, CCL24, CXCL17, TAFA3, CCL27, XCL1, CCL28, CXCL14, CXCL1, CXCL13, TAFA1, CCL5, CXCL12, CX3CL1
Column: LSA-2023-02471_review_history.pdf-2-Human

Genes (9): CKLF, MAL, CMTM3, CMTM2, CMTM4, CMTM6, PLLP, CMTM1, PLP2
Column: LSA-2023-02471_review_history.pdf-3-CMTM7

Paper: PMC10792014
